Paper: PMC7131892 (part 176 of 222)
Gene lists read by software from the paper's tables and supplementary files (Rummagene). Names were converted to human gene symbols, whatever the organism studied; row order is not kept.

Column: NIHMS1554664-supplement-Sup_DataSet_6.xlsx-GO_Neuron_ADHD-Unnamed_138
Genes (50): ADRB2, ARHGAP29, CACNB3, CCDC66, CCDC88A, CDCA8, COL7A1, CSN2, DCAF6, DRD2, DSCC1, EPAS1, FANCL, FBLN2, GAREM1, GIMAP6, GRID2, HAUS1, HPSE2, IRX5, KCNH3, LRP5, MAP2K2, MBD2, MDFI, METTL3, MUC5B, MYD88, NCKAP1L, NMUR2, PCLO, PFN1, PLK4, PPA2, PRDM14, PRPF18, RAP1A, RB1, S100A14, SLC2A5, SLF1, SPOCK3, SPRED2, SST, TES, THADA, TMOD3, TSKU, ZCCHC14, ZNF335

Column: NIHMS1554664-supplement-Sup_DataSet_6.xlsx-GO_Neuron_ADHD-Unnamed_139
Genes (50): ADAM9, ADAMTS9, AGO4, AHI1, API5, ATP1B1, B9D1, BIRC6, COLEC11, DOCK7, ELMOD3, FASLG, FES, FEZ1, FGD4, GIMAP4, GIMAP6, GJC2, HMGB1, HPSE, KCNJ10, LRP8, MACF1, MAP3K21, MAPT, MDM2, MYC, MYCN, NIPA1, NKX2-5, NOLC1, OSBPL1A, PIP5K1A, PLCG1, POLR2K, PPP3CA, PREB, PTPN22, RAD17, SERPINA3, SERPINE2, SH3RF3, SPOCK1, SRF, SUMO1, TCF12, TFG, TRIM71, TXNL4A, VANGL2

Column: NIHMS1554664-supplement-Sup_DataSet_6.xlsx-GO_Neuron_ADHD-Unnamed_140
Genes (48): ABCG8, AGAP3, AGO4, ALMS1, APC, ARHGAP24, CAB39, CPA3, CRIPTO, CSPG4, DCAF1, DGKI, DIAPH3, GHR, GIMAP4, GRB7, GRIA4, IRF1, KAT2A, KDM8, KIF2C, KLHL1, LMO1, LMO7, MAP3K11, NCOR1, NEK1, PCARE, PCDHB13, PIK3R4, POU3F3, PTPRQ, RGS2, RUVBL2, S100A7, SERPINE2, SKA2, SLC8A2, SNRPD1, SNX4, SPINK14, STK11, STX8, SUMO1, TDRD5, TRIM49, TUBA4A, UHRF2

Column: NIHMS1554664-supplement-Sup_DataSet_6.xlsx-GO_Neuron_ADHD-Unnamed_141
Genes (49): AGAP3, AKT1, ANXA1, BACH1, BRAF, CELF1, CEP104, CEP57L1, COL4A1, DISP3, DTX1, DUSP6, EDIL3, ESPL1, FAM13A, FBLN7, FBXL5, GORASP1, GPM6A, GREM1, GRM8, IL10, IRS1, KRAS, MYH2, MYOCD, NAGLU, NEUROD1, NUDT4, PELI1, PROK1, RNF19B, SCN2A, SERPINA1, SIPA1L2, SORL1, SPARC, SRRM2, TLNRD1, TNFAIP3, TNNI3K, TNS3, TTBK1, TUBGCP6, UTRN, WASHC2C, WDPCP, ZNF622, ZNRF3

Column: NIHMS1554664-supplement-Sup_DataSet_6.xlsx-GO_Neuron_ADHD-Unnamed_142
Genes (48): ADGRG1, BBS10, BIN1, CASQ2, CDK4, CHEK1, CLSTN2, CPO, EGFLAM, EGFR, EN1, GPATCH3, GRM1, HAND1, HMCN1, INO80, KATNA1, KIR2DL1, KRAS, MAN1B1, MAP2K5, MTMR6, NOG, NR4A3, NUDT21, P2RX2, PAXIP1, PHLDB2, PRKAR1A, PRR5L, RAC1, RAP1GDS1, RGS4, RHOD, ROR2, RRAS2, SCN7A, SERPINB2, SF1, SS18, SSH2, SYTL1, TLR6, TRIM62, TTL, USP44, VTI1A, WRAP73

Column: NIHMS1554664-supplement-Sup_DataSet_6.xlsx-GO_Neuron_ADHD-Unnamed_143
Genes (49): ACTR3, ANK2, ARL8B, ASAP1, BIN1, CCNB2, CDC40, CDK12, DNAJC1, ECE1, EIF2B2, EOMES, FBXO2, GABRA2, GBA1, GYPC, HRAS, KIF24, KNSTRN, KREMEN1, LPP, MDM2, MYO1F, NHERF1, NPR1, NPR3, PIGK, PJA2, PKD2, POGZ, PPP1R9A, PSKH2, RAB3GAP2, RBCK1, RELL2, RGS3, RRAS2, RRH, SERPINB13, SETDB2, SMARCA5, SNX31, SSH2, SSX2IP, THBS1, TP53, TRIM71, WNT7B, ZC3H10

Column: NIHMS1554664-supplement-Sup_DataSet_6.xlsx-GO_Neuron_ADHD-Unnamed_144
Genes (49): ABCG2, AGRN, ARL8B, ARPC5L, ASTN1, BABAM2, BPIFB1, BRIP1, CBX8, CCDC66, CHID1, CPN1, DENND1A, EIF4E2, FBXO6, FZD4, GIT2, GNAT2, GRIA1, HNRNPU, HTR6, IFT122, KCTD11, KIF17, KIF1C, KLF4, LGR4, LIMS1, LPA, LTBP3, MAPT, MDM2, MYH3, MYOM3, NOTUM, OSMR, OTOF, PAK1, PKP4, PLCE1, REP15, RPRD1A, RPS3A, SBSPON, SLC8A2, SMAD5, SNRNP48, SNX27, TOR1A

Column: NIHMS1554664-supplement-Sup_DataSet_6.xlsx-GO_Neuron_ADHD-Unnamed_145
Genes (49): ANXA9, ARAP3, ARF3, ARHGAP26, ARRB1, CARD16, CCDC181, CCNA2, CDC25C, CDH2, CDX1, CENPA, CENPE, CGN, CHEK1, CHUK, CNTNAP2, CRYGB, ELF1, FFAR2, FKBP1B, FREM1, FUCA1, GBX2, GIP, GNAT2, GRIA4, GRTP1, IL10, KLHL12, LRRK2, MOV10, MTUS1, PLPP2, PRKN, PSD3, SAXO2, SKOR2, SLC30A5, SMAD4, SMC2, SPRY1, STXBP1, TANK, TNNT2, TRAF6, TRIM29, USP39, VTN

Column: NIHMS1554664-supplement-Sup_DataSet_6.xlsx-GO_Neuron_ADHD-Unnamed_146
Genes (49): ACP4, ANP32E, ARF3, ATAD2, BNIP2, CCR7, CDC16, CDK5RAP2, CENPF, CLU, CNR1, COL18A1, DERL1, DONSON, EGFR, FZD8, G3BP1, GOLPH3L, GOT1, GPC5, HNRNPH1, IL1RAP, INTU, ITGA4, KALRN, LRRK2, NKX3-2, NR5A1, PDE6H, PI15, PTK2B, PTPRK, QARS1, RASA1, RDX, RERG, SORCS3, SPINK9, STAT3, TAOK2, TMEM9B, TPM3, TRNP1, TRPC6, UBA52, UBE3D, VWA2, WNT5A, WWOX

Column: NIHMS1554664-supplement-Sup_DataSet_6.xlsx-GO_Neuron_ADHD-Unnamed_147
Genes (49): ADAM10, ADAR, BOD1, CHRNB2, CSPG4, DCTPP1, DSCC1, DUSP6, ERN1, FBXO30, FXYD2, GDNF, GJC1, GNA12, GNA13, GNL2, HMGA2, HNRNPF, HTRA1, HYAL1, IFT46, IQGAP1, IRGM, KIF1A, LRFN2, LYN, MTDH, MYH15, MYO18A, NAE1, NR1D1, OSBPL10, PCDHB11, PIM1, PITX2, PLEKHF2, POGZ, PSPC1, PTPRF, RERG, RGSL1, RIPK1, RPS15, SDCBP, SERPINB4, SGK1, SLC25A27, TRABD2A, UGDH

Column: NIHMS1554664-supplement-Sup_DataSet_6.xlsx-GO_Neuron_ADHD-Unnamed_148
Genes (46): ADAMTS15, AGAP2, ARHGAP17, ARRB1, BBX, BOK, CALM3, CCN2, CDCA5, CTTNBP2NL, DEPDC7, EGFR, GATAD2B, GNL2, HHIP, IRF3, ITGAV, LRIT3, MAL2, MAP1S, MAP3K12, MLPH, MYO5A, NEK7, NPTN, NUMA1, PAQR5, PER1, PIK3CA, PKD2, PTK2B, RBBP4, SERPINB5, SF3B5, SGSH, SHANK1, SHISA6, SNCA, SORL1, TAPT1, THBS1, THY1, TLR9, TNFAIP3, ZBTB16, ZBTB4

Column: NIHMS1554664-supplement-Sup_DataSet_6.xlsx-GO_Neuron_ADHD-Unnamed_149
Genes (47): ACVR2B, ADCY3, ADRA1A, AGAP2, ARRDC4, ATG13, CAMSAP1, CASQ2, CDCA5, CHMP7, CITED2, CLVS1, CRB2, DIRAS3, FBN1, FOLR1, GPC6, HCN4, HNRNPA3, LILRA4, LRP8, MAP2K5, MYO10, MYO1C, NUSAP1, PCNT, PLCB1, PRKCA, RAC1, RNF146, RP1L1, RSU1, SGSM2, SHANK2, SIPA1L1, SMAD6, SP7, SPINK13, STK25, TBC1D15, TICAM1, TIPRL, TLE1, TMOD3, UCHL1, WDR35, WIPF3

Column: NIHMS1554664-supplement-Sup_DataSet_6.xlsx-GO_Neuron_ADHD-Unnamed_150
Genes (47): ARC, ARHGAP24, ARHGAP9, BRSK1, CAPN5, CDK19, CLIP1, COL28A1, CYP1B1, DACT3, DBT, DGKI, DNAH7, DOK7, ENSA, EPHX2, FBXL5, GRIA1, IQGAP2, KIF23, LILRA2, LRRTM1, LSM3, MFAP4, MYF5, NACC2, NOTCH1, NRTN, NTRK3, OPA1, PLD2, PRKN, RAB3GAP1, RAC1, RBM15, RCC2, SFTPA1, TACC1, TACSTD2, TBCD, TBXT, THBS1, TRPC3, TUBB2A, UPP1, WDR35, WDR48

Column: NIHMS1554664-supplement-Sup_DataSet_6.xlsx-GO_Neuron_ADHD-Unnamed_151
Genes (47): AIDA, ARHGAP26, CDKN2A, CFL1, CLSTN2, CTNND1, DAAM2, DPY30, DUSP10, DYNC2I2, EVI5L, FOXP1, GABRG1, GLI1, HMSD, HNRNPA0, IAPP, IFT54, IQGAP1, ITGB1BP1, KNL1, LEF1, LRPPRC, LRRTM3, NAV2, NCKAP1L, PAK1, PDE4B, PLRG1, SCARB2, SEC14L1, SIX6, SLC5A12, SST, TAOK1, TBX20, TCF7L2, TICAM2, TMBIM6, TRAK2, TTLL9, TTN, TUBB2A, TUBB2B, UBE2B, USP8, UTS2R

Column: NIHMS1554664-supplement-Sup_DataSet_6.xlsx-GO_Neuron_ADHD-Unnamed_152
Genes (48): ABI2, ACP1, ACTR2, ARHGEF19, C4BPA, CARD9, CD27, CDK20, CHD2, CNTRL, DCTN1, EFEMP1, EGFR, FGD2, FKBP1B, GIT2, H3-3A, HAUS8, HCRTR1, HMGA2, LBP, LRP8, LYG2, MARK1, METTL21C, MRNIP, NANOG, OPA1, PPIH, PPP1R9A, PPP3CA, PREX1, PRKAG1, PTPRO, RAB30, RACK1, RPS2, RPS3, SIAH2, SLITRK6, SOST, SP8, SPINK8, SYNPR, TAF5, TRIM32, TUBB2B, UBE2V1

Column: NIHMS1554664-supplement-Sup_DataSet_6.xlsx-GO_Neuron_ADHD-Unnamed_153
Genes (48): A2M, ARHGAP40, BSN, C4BPB, CALM2, CCR2, CNOT12, COL12A1, COL4A3, DBF4B, DGKI, DLX2, DMTN, EML6, FBXO25, FBXW2, GABARAPL1, GAS6, IFI16, IFI44L, INVS, ITGB1, KCNH5, KCNIP2, KIF11, LYN, NECTIN2, PDE2A, PDE6G, PFKM, PPP1R1C, PRPF8, RAB30, RAP1A, RGS5, SERPINA10, SERPINB10, SHH, SLC35D3, SMG1, SNX30, TARBP2, TCHP, TMEM170B, TUBG1, VSTM5, WNT7B, WRAP53

Column: NIHMS1554664-supplement-Sup_DataSet_6.xlsx-GO_Neuron_ADHD-Unnamed_154
Genes (47): ABRAXAS1, ANK3, AREL1, ARHGEF2, ARPC1B, BBOF1, BMP5, CXCR4, DDX23, DPYSL5, DUSP11, DYRK1A, ELFN1, EPB41, FMN1, FOXC2, GJA1, GRK1, GRM2, HECW2, HMGB1, HYAL3, IFI44L, IQGAP1, LSM14A, MAP1B, MTA2, NCOR1, OTX2, PLCG1, PML, PRRX1, RAB1A, RB1, RGS16, SDC2, SNTG1, SOD1, STING1, TAX1BP3, TEK, TMBIM6, TRIP10, TWF1, VPS33B, WFDC6, ZC3H12A

Column: NIHMS1554664-supplement-Sup_DataSet_6.xlsx-GO_Neuron_ADHD-Unnamed_155
Genes (45): AKT1, ARL14EP, ARL3, BACE1, BRAF, CACNA1A, CDC123, CDH2, CENPE, CHP1, CIB1, CNKSR3, CTDSP1, DOCK7, DPCD, EPPIN-WFDC6, ETV5, FSCN2, FURIN, IFT43, IRF1, KALRN, KCNJ1, KCNJ5, KIFC3, KLHL29, METTL21C, MSRB2, NCF1, NEK10, NPY1R, PAPPA2, PTPN1, RAB1A, RAMP3, RB1, SART1, SELENOS, SMPDL3B, SNIP1, SOBP, SOX11, STXBP5L, TBC1D20, THRB

Column: NIHMS1554664-supplement-Sup_DataSet_6.xlsx-GO_Neuron_ADHD-Unnamed_156
Genes (46): ACO1, ADRA1A, AGRN, ARL3, ASAP1, ASH1L, CCR7, CHRNB2, COL8A2, CTDSPL, CUL4A, DNAL1, ERBB4, FAF1, FER, FRS2, GJA1, HYAL3, KBTBD7, KRT12, LRRC24, MDFI, MYH2, NAIP, NCAPD3, NOL3, NPY5R, OLA1, POLR2H, PPP1R9A, PROK1, PSKH1, RB1, REEP2, RIMS3, RPS2, SIK1, SNRPE, SSTR1, TAGLN, TBCK, THEMIS2, THY1, TOPBP1, TRABD2B, ZNF675

Column: NIHMS1554664-supplement-Sup_DataSet_6.xlsx-GO_Neuron_ADHD-Unnamed_157
Genes (45): APP, ARRB2, C3, CDC25A, CLTC, DAB2, DDX41, DPYD, DRD3, EPHX2, EYS, GDPD5, GREM1, H1-8, H2AZ1, HTR4, INKA1, INS, ITGB1, ITPR2, KALRN, KIF2B, KLHL12, LAMB2, LILRB2, MAP3K21, MAP3K5, MEF2D, MTUS2, MVB12B, NCAPD3, NCOR1, OLA1, PML, PTK7, PTPRG, PTTG2, RASA1, RGS13, RNF170, RUSC1, SEPTIN11, THY1, TNIK, TTLL5

Column: NIHMS1554664-supplement-Sup_DataSet_6.xlsx-GO_Neuron_ADHD-Unnamed_158
Genes (44): AKT1, ANAPC1, APP, ARHGAP26, ATP7B, CDK5, CENPF, CHMP4C, CRYBA4, DET1, GATA2, GIP, GRB7, IGF2R, KLHL1, NCEH1, NFATC1, NPPB, NVL, PIN1, PITPNC1, PJA2, POU4F1, PRELP, PRKG2, PSRC1, RBCK1, RHOF, SERPINE3, SF3A3, SHANK1, SHC4, SLC35D1, SLIRP, SMAD3, SOD1, SORBS2, SPATA22, SRF, TAOK1, TERT, THY1, TPSAB1, TRIM25

Column: NIHMS1554664-supplement-Sup_DataSet_6.xlsx-GO_Neuron_ADHD-Unnamed_159
Genes (42): AKT1, ALX1, APP, ATP13A2, BMP8B, BOD1, BPIFB1, CDC42EP1, CETN3, CLIC5, COL6A5, ERCC6, ESCO1, FZD7, GM2A, KCNA10, KCNJ2, KDM1B, KIF14, MAP1LC3B, MIB2, MYO5A, NAV1, NKX3-1, NRG3, PROM2, RAB20, RAD21, RPL30, RPS11, SCPEP1, SEPTIN11, SHANK2, SIK3, SLC18A2, SMARCA5, SNCA, SNRNP35, TCTN3, TRAF3, TRIM6, TWF1

Column: NIHMS1554664-supplement-Sup_DataSet_6.xlsx-GO_Neuron_ADHD-Unnamed_160
Genes (44): ACP4, ACTC1, ADA, ADAMTS20, AKT1, AMFR, ANAPC11, ARHGAP18, ARRB2, ATP1B1, CARD18, CFAP58, CNGA1, DDX21, DOCK4, EPS8, FFAR2, GNG3, HAND1, HOOK1, IGFBP3, INO80C, MELK, MREG, MYO5A, NAF1, OTOA, P3H1, PBX3, PDE6H, PDZRN3, PPP1CC, PRPF39, PSD3, RAPSN, REM2, RFTN1, RPL13A, SETD2, SQSTM1, TBX2, TLR9, VAPB, WNT7A

Column: NIHMS1554664-supplement-Sup_DataSet_6.xlsx-GO_Neuron_ADHD-Unnamed_161
Genes (42): CACNB2, CCR7, CDK20, CEP89, CHN1, DISC1, ENTPD4, GABPA, HOXB4, HSPG2, IRAG2, JMY, KCNJ8, KCNMA1, LGALS3, MAPT, METTL3, MFHAS1, MMRN2, NPHP3, P3H4, PDE9A, PHETA1, PLCG1, PRDX1, RAB15, RD3, RHOF, RNF2, RNPC3, RORC, RPL11, RPL8, RPS6KA4, SOST, STOX1, TIAM2, TP53, TPGS2, TTBK1, XCL1, ZFYVE9

Column: NIHMS1554664-supplement-Sup_DataSet_6.xlsx-GO_Neuron_ADHD-Unnamed_162
Genes (42): ABCA4, APC, ARHGAP22, BMI1, CAMK2G, CCN2, CDC25C, CEP57, DAG1, ECM1, EFL1, EGFR, EME1, GCM2, GFRAL, GPR176, HCN3, ITGA5, KIF2C, LRRTM1, NKX2-5, NR1D1, NWD1, OGA, OPN4, PKLR, POPDC2, RAB20, RAF1, RBBP6, RGS20, RPL11, RPS8, SLC34A2, SNX22, TAF1D, TSSK3, UTRN, UVRAG, VAMP8, WNT5A, ZNF385A

Column: NIHMS1554664-supplement-Sup_DataSet_6.xlsx-GO_Neuron_ADHD-Unnamed_163
Genes (42): AGAP1, ARC, ARHGAP39, BBS9, BCL10, CEP162, COL7A1, CSPG4, DCAF6, FBLIM1, GABRG1, GBX2, HCN3, HNRNPU, IRF3, KLHL7, MAEL, MITD1, MT2A, NBR1, NUDT16, OPA1, PAK1, PIK3CA, PTPRJ, REM2, SATB2, SCN1A, SEPTIN12, SF3B3, SFR1, SHANK2, SMAD3, STC1, STK36, STX3, TBX1, TRIM5, UBE2B, USP6, WNT9A, ZFYVE19

Column: NIHMS1554664-supplement-Sup_DataSet_6.xlsx-GO_Neuron_ADHD-Unnamed_164
Genes (42): AHSG, ALKAL2, ANKRD17, APOC2, APPL1, ATP6V0D1, BTRC, DRD2, FOXJ1, GABRB1, GDNF, GPR18, HES1, IGF2, IMPACT, MAP1A, MAP7, MASP1, NECTIN4, NEK10, NEXN, NUF2, PAFAH2, PARP1, PNP, PODN, PPP6C, PRKACB, PRPF40A, RAB15, RHOT2, RORB, SEPTIN7, TACSTD2, TAOK2, TGFB3, TMIGD3, TRIM24, TRPC1, UBXN1, USP6NL, WNT9B

Column: NIHMS1554664-supplement-Sup_DataSet_6.xlsx-GO_Neuron_ADHD-Unnamed_165
Genes (41): AP2A1, B3GAT3, BSN, CACNB3, CACUL1, CCT7, CLEC10A, CNOT9, CREB3L1, CRYBB2, DDR2, DNAI1, EFL1, EPB41, GNAL, GPR68, HYAL1, IL6R, KMT2D, KNCN, MITD1, NAGA, NPPA, NPY, NR4A3, NUAK2, OPRL1, PIP5K1A, POGZ, RALB, RGS10, RNF11, ROR2, SHC4, SNCA, SNX9, TICAM1, TICAM2, TTN, WEE1, ZNF830

Column: NIHMS1554664-supplement-Sup_DataSet_6.xlsx-GO_Neuron_ADHD-Unnamed_166
Genes (41): AFDN, ANK2, ARFGAP2, ARL13B, CD151, CDK5, CX3CR1, CYP26C1, DUSP15, DYNC1LI2, FMN2, GPS2, GRM1, HORMAD1, HOXB8, IFT57, IFT81, LIME1, NCF1, NCSTN, NEU4, NPM2, PLA2G4B, PLD2, PLK1, PMF1, POLR2G, PTH1R, RAB40B, RAMP3, S100A7, SEPTIN12, SERPINI1, SFRP2, SLC25A23, SNRK, SPOPL, SRC, TMF1, VPS4B, WWP1

Column: NIHMS1554664-supplement-Sup_DataSet_6.xlsx-GO_Neuron_ADHD-Unnamed_167
Genes (40): ACVR2B, ARHGEF16, ARL5C, BMI1, CAPN2, CCAR2, CD300LG, CDC42EP2, CHRM1, CIAO1, EPB41, FABP7, FBLN7, HES5, HOXB5, HSPD1, INKA2, ITPR2, KCNMA1, KRAS, MXRA7, PDE7A, PEDS1-UBE2V1, PPP4C, PRKCD, RANBP2, RHOT2, ROBO1, S1PR4, SCAF8, SEC14L1, SEC16B, SLC30A5, SNCA, SPINK7, SYCE2, TMUB1, TTC21B, TTLL4, TUBA1A

Column: NIHMS1554664-supplement-Sup_DataSet_6.xlsx-GO_Neuron_ADHD-Unnamed_168
Genes (40): ANGPT1, ANKRD53, AQP5, ATF5, ATP13A2, AVPR1B, CAMKV, CCL25, CCNA2, CCR7, CKAP2, COL18A1, DFFA, EPB41L5, GDNF, GNAL, GPN2, GPR83, HOXB3, IRAK2, IRX2, KCNMB1, KIF18A, LBP, LMTK2, NFE2, NKD2, NT5M, PKP4, PPIL3, PPP1R1C, RAPSN, RGS18, RNF114, SPC24, STAT3, TLK2, WASF2, XIRP2, YTHDF2

Column: NIHMS1554664-supplement-Sup_DataSet_6.xlsx-GO_Neuron_ADHD-Unnamed_169
Genes (40): ACVR1, AKAP6, CCNF, CDK20, CDK5, CDKN2A, CHRNA6, CLASP2, CPLX1, DAW1, DBH, DIS3L2, DOCK1, EDN2, FOXH1, FREM3, GPC2, GPSM2, HOXB1, ISY1, KCNC2, LDB1, LMTK2, MAP2K1, MED20, NECTIN2, PHLDB2, PPP1R9A, RAB13, RAB40B, SHANK2, SHPRH, SIN3A, SIX2, SKP2, SPRED2, SPRY2, TBC1D5, VAV3, ZFYVE28

Column: NIHMS1554664-supplement-Sup_DataSet_6.xlsx-GO_Neuron_ADHD-Unnamed_170
Genes (39): ACAP3, ARL5C, ARPC1B, ASAP2, ATP13A4, CDK5, CRB2, CTNND1, DMTN, DVL3, EGFR, EMILIN3, FANCD2, HEXA, HOXB9, INHA, ITGA4, KCNJ2, KCNMB1, KLHL31, KNCN, LPP, LRP8, NETO1, ODF2, PCYT1A, PHAX, PTPN22, PTPRO, RAB17, RIT1, ROR2, RPL9, SLC50A1, SOX18, STOM, TAL1, TEK, WNT10B

Column: NIHMS1554664-supplement-Sup_DataSet_6.xlsx-GO_Neuron_ADHD-Unnamed_171
Genes (39): ANXA5, ARF1, ARFGEF2, ASB15, BBS2, BRAF, CACNA1B, CDK5RAP2, DDR2, DYNC1LI1, EFNA5, EGFR, EPB41, EPHA5, GALT, GPN2, HTR3A, LLGL1, MC3R, MED1, MTHFD1L, MTOR, NGB, PHACTR4, PTPN14, RAB3B, RABGAP1L, RSAD2, SERPING1, SIN3A, SMPDL3B, SNX7, SOSTDC1, TLX2, TRPV5, VANGL2, WNK2, YWHAG, ZNF385A

Column: NIHMS1554664-supplement-Sup_DataSet_6.xlsx-GO_Neuron_ADHD-Unnamed_172
Genes (38): ADRB2, APOBEC3G, ASB10, BCAM, CACNG2, CD247, CENPC, EDN3, EFEMP1, F2RL3, GSTO1, ITGA2, KCNC2, KIF12, KIF25, LBH, MLLT3, NCF1, NR6A1, NUP35, PEX6, PTPRK, PUM1, RAB13, RAP1GAP2, RASGRP3, RBCK1, RHOB, RPS3A, RUSC1, SERPINH1, SMAD1, SNX19, STK32C, TGFA, THEMIS2, USP47, VANGL2

Column: NIHMS1554664-supplement-Sup_DataSet_6.xlsx-GO_Neuron_ADHD-Unnamed_173
Genes (39): APOBEC3C, ARHGAP26, ATF4, ATP1A1, BOD1, CCR5, CDK1, CHRNA5, COL4A1, DCTN3, DRD2, DYDC1, FN1, FOXB1, GRK5, HECTD3, HTR3A, KCNK15, KIAA1217, MAPK7, MFHAS1, NAPB, NTF4, PAK1, PPBP, PPP1R9A, PRKCI, PTPRR, RALB, RANBP2, RIT1, RPS14, SPINT4, STX3, TAL1, TBC1D14, TBCC, TRAF3, UBQLN1

Column: NIHMS1554664-supplement-Sup_DataSet_6.xlsx-GO_Neuron_ADHD-Unnamed_174
Genes (38): ANXA5, ASAP1, ATP23, BBS2, CDCA5, CEP43, CHRNB1, CRIM1, FOXO1, G3BP1, HAVCR2, HMGA2, HOXC5, KCNA6, KLC4, MAP1A, MCHR1, MKKS, MYL3, N4BP2L2, OTX1, PKIA, POLR1C, PRKCI, PTPRD, RAB4A, RABL2A, RBBP4, RFTN1, RGS22, RHOB, SLC4A2, TAOK1, TCP11, THSD4, TNFSF11, TPRA1, TRAF2

Column: NIHMS1554664-supplement-Sup_DataSet_6.xlsx-GO_Neuron_ADHD-Unnamed_175
Genes (38): ABTB3, ADPRHL1, ANK3, ARFIP1, CD36, CDK12, CHRM1, COL14A1, CSRP3, DNAH8, EIF4E, EXOSC10, FBXL12, FMNL3, GNA12, H3-3A, HES3, INTU, KIF13A, LAT, LGALS3, MRNIP, MTSS2, MUS81, OPRL1, PDCD6, PLB1, PPP2R5E, RAB5A, RALB, SLC30A1, SMAD9, SPOCK1, SRR, TBC1D20, TLK2, WNT6, YWHAZ

Column: NIHMS1554664-supplement-Sup_DataSet_6.xlsx-GO_Neuron_ADHD-Unnamed_176
Genes (36): AGRN, AKAP6, ATP1B2, BECN1, CACUL1, CAST, CDCA7L, CHMP7, CLP1, DLGAP1, DVL3, EGFR, HNRNPK, HOXB2, ID2, KIF5C, MAP3K7, MKKS, NEXN, OPN5, PLK3, PPME1, RABL2A, RABL3, RAF1, RGS14, RIN2, SLC6A20, SYTL3, TGFBI, THY1, TUBB2A, UBASH3B, UBR4, ULK4, YY1AP1

Column: NIHMS1554664-supplement-Sup_DataSet_6.xlsx-GO_Neuron_ADHD-Unnamed_177
Genes (36): AMER2, ARHGEF11, B2M, BBS2, BRSK2, CCDC50, CHRNA5, CNGA3, CX3CR1, DAB2, DLGAP5, DLX2, DRD3, EIF1, FBXL16, GNG3, KCNMB3, MAP4K2, NEDD8, NOTCH1, PBRM1, PPP4R1, RAD21, RASA2, SERP1, SH3RF1, SLC9B2, SRPRB, TCAP, TERF1, TESPA1, THRA, TRIM5, TUBB2B, VWC2, XIRP2

Column: NIHMS1554664-supplement-Sup_DataSet_6.xlsx-GO_Neuron_ADHD-Unnamed_178
Genes (36): ANKRD17, CDK5, CEP135, CHRNA10, CPLX1, EDN2, F2RL2, GLMN, GNA12, GNAQ, GRK4, H2AZ1, HNRNPU, KCNJ1, LMOD3, NTMT1, NUMA1, P2RY1, PBK, PRELP, PRKCE, PTPRN2, RAB5A, RDH10, RHOT1, RNF6, RSU1, SMAD2, SOS1, STARD13, TAL1, TEC, UBASH3B, USP25, YWHAB, ZFYVE19

Column: NIHMS1554664-supplement-Sup_DataSet_6.xlsx-GO_Neuron_ADHD-Unnamed_179
Genes (36): ADGRE2, AGAP1, AGAP3, AKAP9, CD109, CHRNB1, CKAP5, CLEC10A, HJV, HMGB2, HOMER1, HOXD8, IL23R, IMPACT, LAMA2, LIN7C, LMOD1, LPAR3, MKI67, NUSAP1, PDIA3, PLEKHF1, PPEF2, RAB19, RABL3, RC3H1, REEP3, RNF112, ROR2, SLC6A18, SMAD2, TBX4, TEKT3, TNNI3, UCHL1, VAX2

Column: NIHMS1554664-supplement-Sup_DataSet_6.xlsx-GO_Neuron_ADHD-Unnamed_180
Genes (36): ACVR2A, ADM2, ARHGAP27, ARPC2, ATP6V1B1, CLSTN1, CNOT12, COL27A1, CST11, DDR2, ENTR1, FOXC2, GABPA, GPD1L, GPS2, HAND2, HERC2, KCNA5, KCNAB1, KIF23, KLHL40, LARS1, MAP2K1, MFHAS1, POLR2L, RAC1, RAC2, RPS3, SH3RF2, SLC29A4, SNX20, SRPRB, SSNA1, TPM4, USP25, ZNF804A

Column: NIHMS1554664-supplement-Sup_DataSet_6.xlsx-GO_Neuron_ADHD-Unnamed_181
Genes (36): ADORA2A, AK3, APOE, ATM, BASP1, BEND3, CAPN5, CDH2, CITED2, CTC1, E2F7, GJA1, GNA12, HAUS2, HOXA7, ING2, KIF1C, KLHDC7B, KRAS, LAMB3, MKKS, MYO1G, PPP2R2B, PRRX1, RGS12, RNF20, SHROOM1, SLC16A1, SLC4A2, SNCG, STK32A, TACR3, TIMP4, VANGL2, VAV3, XIRP1

Column: NIHMS1554664-supplement-Sup_DataSet_6.xlsx-GO_Neuron_ADHD-Unnamed_182
Genes (36): ABR, ADAM9, ANKK1, AP1M2, AURKB, C12orf76, CATSPER3, CTNND2, DLGAP1, DOCK2, DOCK4, DSCAML1, DUSP19, DYNLRB1, EPO, FBXO32, FZD6, GLUD1, HDAC1, INCENP, IRAK2, LRRC49, NOS3, PAK1, PSAP, PXDC1, RAB19, RRAGA, SPPL3, SUZ12, TANK, TBXT, TWIST1, UBE2M, WFDC8, ZFYVE19

Column: NIHMS1554664-supplement-Sup_DataSet_6.xlsx-GO_Neuron_ADHD-Unnamed_183
Genes (35): ARHGAP32, ARHGAP35, BAG4, BLK, CCAR2, CEP250, CLSTN1, CTNNBIP1, DCLK2, DLL4, DSN1, DUSP2, HNRNPK, HOXC11, HRAS, KCNC2, LRP8, MFHAS1, MICALL2, MTG1, NKX3-1, PRKRA, PTAFR, RCC2, RPS3, S100A12, SMOC1, SNTB2, SYT5, TRIM28, TUBGCP4, UTRN, VAV3, WLS, ZNF804A

Column: NIHMS1554664-supplement-Sup_DataSet_6.xlsx-GO_Neuron_ADHD-Unnamed_184
Genes (36): ADGRB3, AK3, AMN, ATG14, CFL2, COL10A1, COL5A2, CPAMD8, CSRP3, DAB2IP, DMTN, ESAM, GOLGA2, GPHN, HRC, KALRN, KCTD13, KISS1, MAP2K1, MMAA, NECTIN2, NPM1, PCGF5, PHOX2A, PLA2R1, PLD6, PLEKHA2, PRKCE, PTPDC1, PTPN22, RMDN3, TEX12, TGFA, TNFRSF14, UBE4B, ZBTB17

Column: NIHMS1554664-supplement-Sup_DataSet_6.xlsx-GO_Neuron_ADHD-Unnamed_185
Genes (36): AGAP2, ATP1B2, COL15A1, CSTB, DYNC2I1, FRMPD2, GLUD1, GPR149, GUF1, IGF2, INHA, INSR, KCNQ4, KIF1A, LIMS1, MPP7, NCAPD3, NCK1, NEK10, NSMF, PKNOX2, POLR2A, PTEN, RACGAP1, RAD51B, RSAD2, SCN3A, SCNN1G, SKI, SOSTDC1, STC1, TLR4, TRAF3, TRPM4, TSHZ1, TTLL7

Column: NIHMS1554664-supplement-Sup_DataSet_6.xlsx-GO_Neuron_ADHD-Unnamed_186
Genes (36): ACTN4, ALX1, CDC25C, CDH2, CFHR4, CLMN, CNKSR3, CNPY3, DEFA1, DIAPH1, DYNC2LI1, ENC1, GAP43, GRIN1, ITGB1, LCN1, MFAP2, MTG1, MYO1A, NR2F6, PINK1, PLCB1, RGS8, RNF34, SALL2, SNAI1, SPC25, SPDYA, TAS2R4, TBC1D24, TNNI3, TNRC18, TP53RK, TUBA1A, TUBA3E, UBE2D2

Column: NIHMS1554664-supplement-Sup_DataSet_6.xlsx-GO_Neuron_ADHD-Unnamed_187
Genes (35): ADAR, ARL11, CACNB2, CDC42EP3, CEP63, CFHR5, COL6A6, DLG5, DOCK10, DTX3L, ECE1, GNGT1, GSX2, HNRNPU, IRF4, KCNA5, LRPPRC, MBD3L3, MMAA, MOS, NDFIP1, NDUFS2, PPFIA3, PPP1CA, PPP1R15B, SOX4, STAT6, STX3, SYT9, THY1, TLN2, TRAF7, TUBA1C, UBXN1, UNC13A

Column: NIHMS1554664-supplement-Sup_DataSet_6.xlsx-GO_Neuron_ADHD-Unnamed_188
Genes (36): APOE, ARHGAP25, BUB3, C19orf12, CA4, CDK2AP2, DAG1, DUSP23, GPC2, GPR132, GRK2, GUF1, HOXC9, HTR1F, HTR2B, ITIH3, JPH3, KLF11, LPAR3, MAP1S, MCHR1, MTA1, PAQR6, PIAS3, PUM1, RFC4, RIPK1, RIT2, RUNX2, SMAD3, SNCG, SYF2, SYNPO2L, TRIM54, TWF1, UBE2Z

Column: NIHMS1554664-supplement-Sup_DataSet_6.xlsx-GO_Neuron_ADHD-Unnamed_189
Genes (35): ADCK5, CACNB3, CAMK2N1, CFL1, CHMP2A, COL28A1, DAB1, EPO, FBXL7, FBXW9, FOXH1, GALR3, GAP43, GATAD2A, GRM8, GUCY1A2, H2AC20, HOXC10, IMMT, ING2, KIF11, MAGI1, MYO1A, NAE1, PINK1, PLXNB1, PRKCD, PROX1, SKA1, TBC1D4, TLR2, TUBA3E, UBASH3B, UBQLN1, WNT1

Column: NIHMS1554664-supplement-Sup_DataSet_6.xlsx-GO_Neuron_ADHD-Unnamed_190
Genes (35): ALPL, AQP2, ARID1A, ARL11, ARL14EP, ARL3, BBS2, CBS, CDCA4, CHEK2, CHMP1A, CHRM4, CHRNA9, DAB2IP, DDX60, DLG4, EME1, GREM2, H3-4, HAVCR2, HRC, IFT22, KCNMA1, MAP1A, MST1R, ORM2, PCGF3, PELI3, RANBP3L, RCAN1, RPL38, SAR1B, SPTBN2, TRIM21, WASHC2C

Column: NIHMS1554664-supplement-Sup_DataSet_6.xlsx-GO_Neuron_ADHD-Unnamed_191
Genes (36): ACTR2, BMP4, BRSK2, C12orf76, CALM3, CD36, CNTNAP2, COL6A3, DAG1, DEFA1B, GABRB1, GARNL3, GJA1, ING2, KCNS2, KIF20B, KIF3A, LRRK1, MMP8, MMS19, MORF4L1, NEUROG1, PBX1, PDGFD, PENK, RICTOR, RIT2, SLC3A2, SMO, SNX32, SQSTM1, STXBP5, TBC1D21, TESMIN, TRIM5, TRPM4

Column: NIHMS1554664-supplement-Sup_DataSet_6.xlsx-GO_Neuron_ADHD-Unnamed_192
Genes (35): APOA1, ASB16, BCDIN3D, CCL21, CDK5, COMMD1, EXOC4, GBP5, HOXB4, MAP3K7, NAALADL1, NMUR2, NOD2, NPAS4, OPN1SW, OR5T1, PDIK1L, PEAK1, PPP3CA, PRKCE, PTPRK, RAMP2, SAR1B, SERPINI1, SEZ6L2, SHROOM3, SIN3A, SLC6A1, SOX9, SSU72, TAGAP, TIPARP, TTN, TUBB4B, UBE2G1

Column: NIHMS1554664-supplement-Sup_DataSet_6.xlsx-GO_Neuron_ADHD-Unnamed_193
Genes (35): ADGRB1, ARRB1, CACNA1D, CENPE, CLK2, CMTM3, CSPG4, DAB2, DLC1, DYNC1H1, FBXO44, FCRL3, FMN2, FRS2, GCH1, GRIN1, IFI16, INO80E, INSIG2, LIN28B, LRRK1, LSM1, MAP1B, PDE6A, PPP1CA, SEPTIN14, SLC22A11, SOX1, SYT12, TCF21, TESPA1, TPM4, TTBK2, UBXN1, UVSSA

Column: NIHMS1554664-supplement-Sup_DataSet_6.xlsx-GO_Neuron_ADHD-Unnamed_194
Genes (35): ALDH1A1, ARHGAP20, BLM, CD96, CFL1, DFFB, DNAAF11, EEF2, FABP1, GBP5, GPR12, H2AX, ITGA2, KCND2, KCNE3, KCNJ6, KCTD12, MED1, MED10, NAB2, NIM1K, NSMCE2, PDPK1, PPARG, PPP1R16A, RPL4, RRAGA, SCNN1B, SMC6, SNX33, STARD3, TBX1, TEC, TGIF2, TTLL8

Column: NIHMS1554664-supplement-Sup_DataSet_6.xlsx-GO_Neuron_ADHD-Unnamed_195
Genes (35): ARHGAP29, BUB1B, CHD3, CHRM4, CREBRF, FZD5, GABARAPL1, GAPVD1, GDF3, GNA14, GREM1, HASPIN, KCNA2, MKRN1, MTCL1, NCOR2, PAX1, PER2, PKD2, PLPP3, RAN, RC3H1, RYBP, SCO1, SEPTIN14, SEPTIN5, SFI1, SKAP1, SPTBN2, STC1, THY1, TNKS, TULP4, XIRP1, YES1

Column: NIHMS1554664-supplement-Sup_DataSet_6.xlsx-GO_Neuron_ADHD-Unnamed_196
Genes (35): AHCYL1, ARHGAP12, ARRB2, BMP2, CEP290, CHRM2, CRP, CXADR, DRD1, DUSP19, GNAQ, HCN1, HDAC2, KIF21A, MIS18A, NFRKB, NKX3-1, PREB, PYHIN1, RAC1, RNF122, ROBO2, RPLP2, RRAGA, RSPH3, S100A1, SATB2, SLC17A8, SLC41A1, SNTB2, SNX31, SPINK1, TOPAZ1, TSSK6, VPS4A

Column: NIHMS1554664-supplement-Sup_DataSet_6.xlsx-GO_Neuron_ADHD-Unnamed_197
Genes (35): ADORA1, ADRB2, AGAP1, ARHGAP24, ARHGAP42, CD151, CHRM2, CHRM3, CHRM5, CHRNB2, DDN, ERN1, GNA14, GOLGA2, HNF4G, IQGAP1, JUNB, LIG4, M1AP, MED6, MKKS, MYO1G, NR2F2, NR4A3, PHF2, PI16, PITPNA, PTK2, RPL30, SNAP25, TRPC4, TTLL9, UBXN7, VAV1, ZNF830

Column: NIHMS1554664-supplement-Sup_DataSet_6.xlsx-GO_Neuron_ADHD-Unnamed_198
Genes (34): ACTC1, ADGRB1, ANKLE1, ANKRA2, BRSK2, DCTN1, ESCO2, FAM13A, GAK, GNAQ, GPR32, H4C16, KATNB1, MED30, MRAS, MYO7B, NOD2, PBX1, PENK, POSTN, PPM1L, PTTG1, RAG2, SGSM1, SHANK1, SYN3, SYT11, TANK, TCF15, TGFB3, TPT1, TUBG1, UMOD, VHL

Column: NIHMS1554664-supplement-Sup_DataSet_6.xlsx-GO_Neuron_ADHD-Unnamed_199
Genes (35): AGAP1, AP3B1, BCL10, BLK, CKAP5, CLVS1, CSNK1A1L, DDB2, DDN, EIF5B, ENC1, FZD2, HOXB8, IGF2, KCNJ9, KIFC3, LCMT1, LMOD2, MYO1C, NPHP4, NTS, OTOR, PDE6B, PIP5K1C, PMF1, PPP4R2, PTCH1, PTK2, RASGEF1B, RPL8, SHH, SLC8A1, SPIDR, TBC1D21, YWHAZ

Column: NIHMS1554664-supplement-Sup_DataSet_6.xlsx-GO_Neuron_ADHD-Unnamed_200
Genes (35): ADGRB1, AIDA, AMIGO1, ATP13A3, BACE1, CASP7, CDK5, CEBPB, CENPS, CEP43, DAB2IP, FZD6, GDF5, HOXB5, ITGA5, KASH5, KCTD16, LRRC52, MAP1B, MAP1LC3B, MAP4K2, MRAS, MTSS1, NPR2, P2RY1, PRKACB, PRKAG1, PTPN13, RAP1GDS1, RNF138, SPX, SYT4, TBC1D2B, TRIM72, ZNF335

Column: NIHMS1554664-supplement-Sup_DataSet_6.xlsx-GO_Neuron_ADHD-Unnamed_201
Genes (35): AK4, AMER3, BMI1, COPS9, CYP26C1, DCTN4, DRC4, EIF5B, FBLIM1, FBXO21, FCGR2A, FES, HAUS3, HOXB3, KCND2, LIMK2, METTL3, MIER1, MOAP1, MUC17, MYBPC3, PCLO, PM20D1, PPM1K, PRDX3, PRKCE, RACGAP1, RGS3, RUVBL1, SIAH2, SPATA6, SWAP70, TBC1D16, THRA, TLR4

Column: NIHMS1554664-supplement-Sup_DataSet_6.xlsx-GO_Neuron_ADHD-Unnamed_202
Genes (35): ABTB2, ACTG1, CAMK1D, CCNB1, CDC26, CDC42EP5, CDK5R2, CNOT7, CNPY3, CYP2J2, DIRAS3, DRC11, GIT2, HOXB1, KCNB2, KCNF1, MAPT, MDM2, MTMR14, NCOR1, NEXN, NPR2, PDE4B, PPME1, RARG, S100A8, SBDS, SERINC2, SERPINA12, SLC23A1, SMAD3, SNX18, SYCE2, TRPM1, WNT7B

Column: NIHMS1554664-supplement-Sup_DataSet_6.xlsx-GO_Neuron_ADHD-Unnamed_203
Genes (35): ADAM9, ADGRB1, AK4, AXIN2, CETN1, CHRM5, CKB, DDR2, DSC2, DUSP1, GABRD, GBP2, GNAT2, GRTP1, GUCY2D, H3C14, IRF4, KAT5, KCNJ3, KIF2B, KISS1, KLHL36, LRIT3, MEIOB, NKX3-1, PPP2R2A, PRKCD, RELN, RIPK4, RPS27A, SIX1, SPINT1, SYT6, UBOX5, WIPF2

Column: NIHMS1554664-supplement-Sup_DataSet_6.xlsx-GO_Neuron_ADHD-Unnamed_204
Genes (33): BAG5, CCR1, CCR4, CDC25A, CDH2, CHTF8, CLTC, DIRAS3, DYNC2I1, ENC1, FBXL8, FES, GBP4, GPR65, HAUS5, HFM1, HRH4, LMLN, MSX2, NCSTN, P2RX2, P2RX4, PARD6G, PDE6A, PGAP1, PHB1, PSRC1, REG3G, RELA, RGS14, RIPK1, SHC4, TBK1

Column: NIHMS1554664-supplement-Sup_DataSet_6.xlsx-GO_Neuron_ADHD-Unnamed_205
Genes (35): APLNR, ARL5A, ATP8A2, BCAS3, BNIP2, CAPN2, CCT2, CDK3, CNTN2, DUSP7, FGFRL1, GBP2, GIGYF2, HOXC6, HSPD1, HTR1B, LRRK2, MAP2K1, MTHFD1L, NOD2, PIP5K1C, PKHD1, PLCB1, PRKCD, PRKD1, RAG1, RC3H1, SMARCC1, SMC6, SPIRE1, SYN3, TAS1R2, TBC1D10B, TLN2, TLR2

Column: NIHMS1554664-supplement-Sup_DataSet_6.xlsx-GO_Neuron_ADHD-Unnamed_206
Genes (35): APAF1, ARIH1, C5AR2, CDCA8, CDK10, DDX60, GAS6, GBP4, GRM7, GTPBP8, HES5, HEY2, IRS1, KCND2, KMT2D, LMO7, MBD3L4, NFKBIZ, NPY5R, NTRK3, P2RY6, PINX1, PPM1M, PPP1CC, PTCH1, RALGAPB, RCC2, SERPINB7, SMAD2, SMARCAD1, SNTB1, SS18, STOML3, WFIKKN1, XIRP2

Column: NIHMS1554664-supplement-Sup_DataSet_6.xlsx-GO_Neuron_ADHD-Unnamed_207
Genes (34): ACTR2, ARL5A, CIB1, CLASP2, CSNK1D, CUL5, DUSP4, EIF2B5, ESPL1, GNL3, HOXC4, IQGAP1, KCNMB4, MAPK11, PDE6B, POR, PPP1CC, PTEN, RCC1, RGS19, RNF38, ROR2, RUVBL1, SERPINB8, SGO2, SLC6A9, SNTG2, SPINK1, SPRY4, TIPE3, TMEM165, TRIM71, UBLCP1, UGT3A2

Column: NIHMS1554664-supplement-Sup_DataSet_6.xlsx-GO_Neuron_ADHD-Unnamed_208
Genes (34): A2ML1, ADARB1, AFAP1L2, ARC, ARHGAP17, BPIFC, C1RL, CATSPERB, CORO1B, ERCC6, GTPBP8, GUCY1A1, HCN1, LMTK2, LRRC17, LTV1, MAL, MAP2K1, MC4R, MDM2, MYO10, PCLO, PDGFRA, PEAK3, PRKG1, RASGRP1, RDH10, RNF144B, RPL9, RTN4RL1, SETD2, SPICE1, SWI5, TBCD

Column: NIHMS1554664-supplement-Sup_DataSet_6.xlsx-GO_Neuron_ADHD-Unnamed_209
Genes (33): ADRB2, AGAP5, AGT, ANXA5, C2CD2L, CD300LF, CFL1, CMTM3, DLL1, GNAT2, GNL3, GPX1, HOXD1, IST1, KCNV1, MAD2L1, MAPK12, MAPT, P2RX4, PARVB, PCDHB11, PDP1, PIK3R1, RHOBTB3, RNF121, SERPINB12, SGSM2, SIN3A, SMAD3, STX11, TBX2, TPGS1, UBE2U

Column: NIHMS1554664-supplement-Sup_DataSet_6.xlsx-GO_Neuron_ADHD-Unnamed_210
Genes (34): ABLIM3, AGFG1, AKTIP, BCAS3, BCL10, CD36, FBXO11, FHOD1, GABRD, GFM2, GSTM3, GUCY1A1, HOXD3, ITGA2, KCNK1, LDB1, LRRK2, MAP1A, MBD3L5, MYO5A, NIPBL, NOS3, PAWR, PCLO, PDPK1, PPIA, PTAFR, ROBO1, RTN4RL2, SKA2, SLC60A2, TBX4, TNIP1, TSC1

Column: NIHMS1554664-supplement-Sup_DataSet_6.xlsx-GO_Neuron_ADHD-Unnamed_211
Genes (33): ADCYAP1, AFAP1, ARAP1, BARD1, CGAS, CSPG4, DRD5, DZIP1, EIF6, HOXD9, HTR2B, JUN, KIF2C, LACRT, MAFB, NLRP7, NSMF, OTUB1, P2RX2, PLA2G1B, PTTG1, RALGAPA1, RHOBTB3, RNF2, RPS14, RXFP3, SHTN1, SIPA1L1, SKAP1, SPRY2, STK40, TMC1, TNFRSF21

Column: NIHMS1554664-supplement-Sup_DataSet_6.xlsx-GO_Neuron_ADHD-Unnamed_212
Genes (34): AGT, ANXA1, ARRB2, AXIN2, CEP170, CHMP4C, DAG1, EDNRB, GEM, GFM2, GJB6, H2AJ, HECW2, HOXD10, IFT54, KCNJ11, KCNMB2, LRRK2, MAPT, MFHAS1, MME, MRGPRX2, P2RY1, PDGFD, PPP1R14D, RIN1, SLC19A1, SLC4A2, SPINT2, STK31, TBCD, TNP2, TOR1A, WNK2

Column: NIHMS1554664-supplement-Sup_DataSet_6.xlsx-GO_Neuron_ADHD-Unnamed_213
Genes (34): ARHGAP1, BEND3, BMPR2, BTRC, CGAS, DIRAS2, DLGAP2, DND1, EGLN1, EML4, ERBB2, HERC3, HNF1A, HOXD13, IGF2R, INSR, LIAS, MACC1, MCRS1, MGMT, MUC13, PACSIN3, PIK3R4, PTPRJ, RAD21, SERPINA5, SERPINF2, SH2D5, SPTBN2, SRSF1, STXBP1, UBE2V2, VAV1, YWHAZ

Column: NIHMS1554664-supplement-Sup_DataSet_6.xlsx-GO_Neuron_ADHD-Unnamed_214
Genes (34): ABRA, ACVR2A, ADGRG1, ARC, CACNB2, CALM2, CDK5RAP2, DAPK1, GABARAP, GATA4, GEM, GPR32, GRM7, HERC6, HNRNPK, HTR2B, KMT2B, LCA5, LPAR3, NCAN, NOXO1, P2RX2, PAK1, PAQR8, PBK, PCBP2, POU3F2, RASEF, SMPD1, SPTBN2, SUN1, SUZ12, TBC1D10C, VAV1

Column: NIHMS1554664-supplement-Sup_DataSet_6.xlsx-GO_Neuron_ADHD-Unnamed_215
Genes (33): A2M, AHI1, ANXA4, ARF6, BCL10, BIN1, CD34, CORT, CRIPTO, DIRAS2, DYNC1LI1, EVI5L, GEM, HERC5, HOXA7, HSP90B1, ISCU, JAM3, KCNC2, KIF13A, MYO1H, P2RY6, PELI1, PTEN, RARA, RCC1, RPS3, SEPTIN5, SKOR1, SRC, STX8, SVIL, WFDC12
